Paper: PMC7691105
Source: Rummagene, which extracts columns of genes from supplementary tables. Genes are given as human symbols even where the study used another organism, and not in the table's order.

Column: 13023_2020_Article_1613.nxml--Gene
Caption: families with autosomal dominant congenital cataract, family A–E, and five isolated individuals F–J (Table **1**)  Crystallin disease-causing variants implicated in ADCC families/isolated cases in present studyCRYAACRYBA1CRYGDCRYGCCRYBB1
Genes (5): CRYAA, CRYBA1, CRYBB1, CRYGC, CRYGD
